Gene lists read by software from the paper's tables and supplementary files (Rummagene). Names were converted to human gene symbols, whatever the organism studied; row order is not kept.

Genes (781): SLCO3A1, MRC2, NELL2, CALM2, CYB5R4, SAMSN1, GAD1, GRM8, CEP162, ACBD6, BAIAP2L2, RORB, RABEP1, LHFPL3, ADGRL2, CCN1, CDKAL1, FSHR, CCDC88C, SDHAF3, PTPRK, WDR70, KIF21A, PKP1, NRROS, RNF32, GABRG1, PPP1CB, KIFAP3, IL10RA, DRC11, ABCA4, TAF2, IFT81, PIK3C2G, FXR1, NAA60, TTC29, ISM1, TARP, TNNT1, NEGR1, PRAME, PARN, BBOX1, SET, EPB41L4A, TNS1, URB1, CDK18, MLH1, SOD2, TMA16, TMT1A, FUT9, NR4A2, RHBDD1, CDH18, LAMC1, RPA3, ATF7IP2, CD96, APBB2, OMA1, COX7B2, WDR59, IGF1R, PRKG1, GLS, DENND1A, GRIA4, MTA3, NAT10, USP33, GASK1B, ELP4, ADCY1, RIPK2, RCL1, SOX5, VIT, YPEL2, ANAPC4, GRIK2, APP, LCORL, MIB1, CPQ, PRKCE, RALB, RAP1GDS1, FRMD5, ZNF644, ANKRD29, CA10, COL27A1, MBNL2, RAB6B, TEX2, SNX14, UBE2D2, APBA2, DIS3L2, HAT1, ITGAL, MME, FER, OLFM3, ANO10, LNX1, COLGALT2, CES5A, PROS1, MAP9, PPFIBP1, ASCC3, SEMA3A, CERS6, ADK, TUBGCP3, URI1, SPATA6, ACTB, MKLN1, EBF1, SEC23IP, ATG5, SLC10A7, BRF2, KLHL2, UBE2I, NPR3, MDGA1, BEND3, FA2H, CFH, TLL1, ENPEP, SLC2A13, ESCO2, COMMD10, PLD5, ITPK1, ANKRD6, TNFSF11, CPE, HAVCR1, GRM1, MED29, OPA1, ITGB8, AHDC1, RDX, TTC23, PLXNA2, ADARB2, SBF2, USP47, SMTNL2, MERTK, SCN9A, TBC1D12, SLC35F3, AP1M1, BICD2, HERC2, ACER3, DDX10, ME3, PSEN2, AK7, APOH, ADAM23, ASPG, OSBPL3, CHD1L, TMEM108, DNMT3A, NDRG1, TOM1, ZNF638, RGS3, PPARA, TSNARE1, TOPBP1, ACTL9, GTF2I, ITGA4, GSTA3, NMD3, SGCD, PMS1, FBH1, MLST8, KCNH2, SGTB, COL6A2, GALNT12, SNX29, FUCA2, ZNF609, PANX2, IKBKE, HS1BP3, SAMD4A, GRIK1, SUCLG1, TECPR2, GRM3, TGM2, SORBS2, SIRPA, SCFD2, ZNF800, HFM1, CNTN5, CTNNA2, OR4D9, FGFRL1, NKD1, KCND2, RELN, MAML2, LPAR3, CPNE8, RGS18, HS6ST3, MACROH2A2, MYLK, C2CD5, KIRREL3, MTMR3, FSTL5, PRIMA1, PITX2, NGEF, PFKP, RNF214, NR2F2, FHOD3, FARS2, NOS1AP, SLC12A3, RFLNA, SLC71A2, QRFPR, KDM5A, PLPPR1, PDE5A, AIMP1, CBR1, KLHL1, KCNQ1, THSD4, ARFIP1, RBM47, ZNF567, DTWD2, DAB2IP, NACC2, TDP1, CLSTN2, BMP4, FMNL2, PLEKHG3, AP3B1, MNS1, COL11A1, TBC1D4, DYSF, RET, KLHL29, OR12D2, ATP2C1, TBC1D16, NUP37, CYP2E1, QTMAN, KCNB1, POLR1A, DEPDC1B, SLC4A10, GRIA1, ITPR2, CCDC91, LPIN3, ASAP1, UNC13C, LIPK, TBX4, EEPD1, ATP8B1, SYT10, ZNF814, ATG4C, SGMS1, RBFOX1, TECRL, PDZD9, MAD1L1, MEI1, RPL35A, ABO, CNTN6, EXOC1, RBL1, DENND4A, ANXA10, TRIO, TALDO1, LRRC49, TMEM115, SYNPO2, SOBP, FAM181B, CDH7, UCK2, P2RX7, ARHGAP20, EPRS1, RUNX3, LOXL1, CACNA2D1, BIRC3, IPO8, STT3B, GLRA1, ELAPOR2, PISD, TBC1D22A, EMILIN2, VAMP2, MINDY2, ICA1, TRIML1, NIBAN1, GPR158, RPAP2, TTC38, SORL1, MACROD2, SPESP1, OVOL3, GPT2, TPK1, ZNF423, AMN1, GDPD1, PREP, PDZD8, ZFP64, SBSPON, PLCL2, OBSCN, MCAM, GPC5, TMTC1, ZNF804B, ADGRA1, FHL2, AGXT, MRPL22, PRKCH, GSTCD, CLVS2, SQOR, GATB, FANCA, LRRC4B, MBNL1, RASGEF1C, CTNNA3, DIAPH3, TMEM68, CBLB, UNC5D, FHIT, OLFML2B, B3GAT1, PBX4, DNAJC13, GALNT2, ABR, CAMKMT, ODF2L, CAMSAP1, THNSL2, AANAT, RALYL, SYCE3, TNR, DNAH9, TUB, IGSF3, ELOVL4, TEX14, SFRP1, RAP1B, NBAS, PRKCA, MKNK2, ULK1, NSG1, TPP1, CHSY3, ALDH4A1, METTL15, EPHA7, IFT80, MCC, UTRN, PCDHB11, FOXL2, UBE3C, NETO1, CYP26B1, TAAR6, TRIM5, LAMP5, BRI3, BCAT1, PHACTR1, TRPV2, SELENON, TMEM38B, WRN, CERT1, ATOH8, SH3GL2, CYFIP1, MET, PEPD, SUGCT, CRYL1, GMDS, EXT1, POC1B, GUSB, ZNF438, ZCCHC7, BFSP2, ARHGEF17, SCNN1B, HS6ST1, PEX14, MNT, HS3ST3A1, MSI2, CDCA7L, DPP10, ACSL1, TRRAP, SLC9A9, DNAJA2, SUPT3H, SLC66A2, SCARB2, APC, RASGEF1A, ATP6V1C2, UST, EPHA2, SULT1C4, WWOX, LBX1, FUT8, CADPS2, RPN1, DAGLA, CCDC92, CLCN1, SCMH1, PLAAT5, CD200, UTP23, CUX2, PEX5L, RABL2B, CRISP1, PPP1R12A, ROR2, PLCE1, RPS6KC1, IFT74, WASF1, ARHGEF10L, AZI2, HMCN1, MSRB1, GBE1, PLG, NEURL1, NECAB2, CNTN1, UBR2, CD2, MED12L, ARHGAP15, GALNT13, TNIP2, EPM2A, MED30, FRMD6, BCAS4, TMOD2, SLC22A23, BMP2K, PACSIN2, FBN2, F5, WASL, ARID4B, GTF2IRD2, CALCRL, RUNX1, AXIN2, COL6A1, GOLPH3, GARNL3, TEX35, TBX2, PROC, TMEM201, KSR2, TSPAN8, WNT11, SH3BP5, CYP2C18, EML6, CELF4, SYT4, KCNIP1, DENND2B, TSC22D1, WDPCP, LRRCC1, ZIC2, SLC35F6, IQSEC1, SHB, KCTD5, SFXN5, RGS7, THBS2, TRMT11, BARD1, ANXA5, DLGAP1, FGF14, ZNF385B, TOX, SLC6A2, CD1A, SRBD1, ZBTB49, ST8SIA5, CAPN5, LHFPL6, HK3, COPS8, USH2A, BTBD9, GABRB2, TDRD3, ABI1, CDKN2B, F2RL3, NFKBIA, SLC17A5, STXBP5L, RAB7B, LMF1, LHPP, IL10RB, TMPRSS2, FLVCR2, CATSPERT, DPYSL4, PKDCC, WDR37, WBP4, EML4, TBC1D5, ZMAT4, TBCD, CREB3L1, CCSER1, GRAMD4, MUCL1, SLC25A31, NUDT3, GULP1, SRGAP1, IFT43, SPSB4, EXOC2, CYSRT1, IFT57, PHGDH, GRM7, RPS6KA5, RASGRP1, MAP2K6, GALNTL6, PTGFR, LSAMP, CAMK2B, B3GNT5, ATL1, EDNRA, MEGF10, C6, R3HDM2, NF1, NLK, THAP4, ATP2A3, CDH8, HOMER1, TTC21B, MAPKAP1, BRINP3, ZNF266, EHD4, KTN1, CSPP1, EXOC4, HELB, NAF1, PLXNA4, IDO1, CLASP1, LRFN5, KLF13, SMOC2, LRRC7, PRIMPOL, SDCCAG8, SLC7A5, WDR64, SPTLC1, GABPB1, NRXN1, HNRNPD, FMNL3, CUEDC1, SPOCK1, PLEKHO2, GUCY1A2, PKIB, CSF2RB, THOC5, ATCAY, SYBU, NDUFA10, CLIP1, ZFAND3, EXOC3L4, RASSF4, BDH2, DMRT1, COL8A1, RBMS1, POC5, ARHGEF12, SAP30BP, CLDN10, ADAMTSL2, GJA5, STK3, PGR, SLC4A3, PLIN1, NDUFB5, SI, PBX3, FAHD2A, UHMK1, QSER1, CSNK1G1, HCRTR2, BICRAL, AHCYL2, TMEM260, NLGN1, WNT1, DPP6, SEC24A, DLX5, PSTPIP1, RERGL, CCNB2, DDHD1, FAT3, MGA, ODAD2, VIPR2, TMX1, TAFA1, DIP2C, SFMBT2, PDZRN4, GOLIM4, CELSR2, TRAM2, TMEM9, SORCS3, DYNC1LI1, ACAP2, DPYD, MCU, FUBP1, PGM5, ASH1L, GNG2, TFAP2D, SYNE2, SPINK5, MAP2, DARS1, KIZ, ANKRD34B, ITGA9, UBE2E3, BMS1, CDH13, OLFM1, NRG3, TKT, C1RL, CHORDC1, INSL5, DGKB, STAC, SIRPB1, ATP9B, L2HGDH, CAAP1, HMGCLL1, NRP2, KALRN, PLOD2, SMYD3, BRD7, FAT1, ITGB5, TMEM65, SLCO2B1, EPHA3, FBLN1, TAFA4, NKX2-1, B3GAT2, KMT2E, TMEM117, MMP3, ACBD5, MAPK14, EPHB3, MYOM2, ZDHHC21, DHX38, CCDC93, HCN1, ATF2, XPO4, FRMD4A, MKKS, OSBP2, FFAR4, CREBBP, STOML3, GALNT18, COL17A1, PATJ, PAM, ASB13, SCP2, UBE3D, SUFU, GLYAT
Column: 12864_2018_5403_MOESM2_ESM.xlsx-del-region-GENE
Caption: genes. Duplication and deletion were considered separately in current study. We obtained 1863 and 6**2**  Gene annotation of duplications and deletions for overlapped genes, CDSs and exons. (XLSX 309 kb)

Genes (755): C6, MED29, CREBBP, ARHGEF12, ATOH8, RBL1, STXBP5L, FSHR, ICA1, ATP8B1, SPTLC1, BRD7, EPRS1, DARS1, MACROD2, HFM1, LHFPL2, UHMK1, PRIMA1, SPESP1, BTBD9, MIB1, PRKCH, DLX5, ODF2L, SPOCK1, GTF2I, MAPK14, ST8SIA5, APBB2, RASGEF1A, FRMD4A, EPHA7, COL27A1, MERTK, FANCA, TAFA1, TRIML1, BCAS4, TNR, KCNB1, ELOVL4, KSR2, OLFML2B, DAB2IP, OR4D9, RUNX1, MBNL1, SLCO2B1, SDCCAG8, TEX14, TMEM38B, TOM1, GRIK2, ANXA10, TSNARE1, PLCL2, KMT2E, AP3B1, FAT3, PEX14, NDRG1, CDH7, SRBD1, SNX14, SLC22A23, PKP1, IFT57, ZNF814, MED12L, SGCD, CPE, SEMA3A, TEX35, ROR2, ANKRD6, PIK3C2G, GSTA3, RBFOX1, STOML3, GRM8, SET, GRIA1, TDP1, PLXNA4, IKBKE, CDH13, SYCE3, RABEP1, CRYL1, MAD1L1, RBMS1, SUPT3H, CDH8, BCAN, AIMP1, SYNE2, PREP, WDPCP, CDH18, CADPS2, AK7, DDX10, ARHGAP20, NRP2, PITX2, KCNIP1, NUDT3, SEC24A, CHORDC1, KCND2, NINJ1, UBE2E3, RELN, ZMAT4, EHD4, CDKN2B, SAMSN1, QPRT, IGF1R, DIS3L2, AANAT, ASCC3, IFT43, RGS7, SMYD3, HELB, DCAF17, SFRP1, CRISP1, GLRA1, OSBP2, KLHL2, EXOC2, HCN1, MYLK, TNXB, RBM18, TGM2, PTGFR, DENND1A, DDHD1, BDH2, GULP1, SPECC1L, KTN1, PLPPR1, POC5, ASAP1, TMX1, ELP4, ADARB2, BRF2, PPP1CB, LHPP, TNFSF11, SLC35F3, B3GAT2, AGXT, TRPV2, MED15, HS6ST1, SUFU, SULT1C4, KIFAP3, ATP2C1, PPIG, TMEM9, FBH1, PLCE1, MYOM2, PROS1, RET, USP33, DAGLA, POLR1A, ZNF800, MYO1D, ZFP64, TPP1, DNAJC13, CDKAL1, EXT1, GABRG1, FUT8, UCK2, C1RL, CDK18, ACER3, ITGA9, RPAP2, CD200, ANXA5, KDM5A, TOPBP1, SFXN5, NBAS, NRXN1, SLC2A13, BICRAL, CELSR2, NDUFB5, OXCT2, SPINK5, RDX, TMEM117, IFT74, CUEDC1, ACBD6, PPA1, GLS, HOMER1, R3HDM2, FAHD2A, XPO4, QRFPR, SBF2, ACBD5, PRKCA, CHD1L, FBN2, HAVCR1, GALNTL6, WDR64, TMEM201, COL17A1, DGKB, DNAJA2, PLAAT5, ME3, RNF214, PTPRK, IFT81, MMP3, ANAPC4, CYP2C18, METTL15, TMEM68, SYBU, COMMD10, TNNT1, RAP1GDS1, SHB, MCC, KCTD5, KLF13, PGM5, GRIA4, NAF1, TBX2, UBE3C, NR2F2, PBX3, ITGA4, MKKS, OMA1, GJB6, CLCN1, EMILIN2, THNSL2, SORL1, NMD3, COL6A1, CES5A, SOD2, PDE5A, NPR3, UBE3D, CATSPERT, HS1BP3, SRGAP1, CELF4, FIZ1, CYP2E1, NIBAN1, SYT4, CNTN1, SCMH1, MET, LBX1, ZNF438, CTNNA3, FRMD5, GLYAT, TOX, TBX4, ALKBH6, WWOX, SMTNL2, ODAD2, FUT9, CPQ, ABCA4, NDUFA10, TRAM2, NECAB2, TMEM115, ZBTB49, TRMT11, SUCLG1, ATF7IP2, TALDO1, PGR, NSG1, APOH, EPHB3, GABRB2, TMTC1, MLST8, ATP6V1C2, URB1, TAAR6, WDR59, ZNF804B, WBP4, SH3BP5, TPK1, PEX5L, DNAH9, ITPK1, PKDCC, THOC5, COX7B2, PDZD9, RPS6KA5, NKD1, SCFD2, SQOR, FMNL2, NKX2-1, OLFM3, DNMT3A, DYNC1LI1, SFMBT2, B3GNT5, FGFRL1, CAMK2B, RAP1B, NLGN1, SUGCT, RABL2B, PLIN1, MNS1, EPHA3, HCRTR2, NAA60, FHOD3, TMT1A, TTC29, CD96, ZNF423, COLGALT2, NETO1, PEPD, P2RX7, NUP37, HMCN1, ZDHHC21, FFAR4, GDPD1, BCAT1, UPB1, WNT1, MED30, ATCAY, ABR, DPP6, RAB7B, RNF32, QTMAN, DRC11, NGEF, UTRN, ADK, ZNF567, LHFPL3, MGA, OBSCN, SCARB2, PDZRN4, ZIC2, APC, APP, SMOC2, MKNK2, ZNF385B, PLG, PSTPIP1, ZFAND3, KIF21A, HERC2, LRRC7, GRM3, SLC66A2, TMEM260, SYNPO2, AXIN2, HNRNPD, INSL5, ARHGEF10L, TBC1D22A, HAT1, EBF1, FHIT, POC1B, PHGDH, PROC, CNTN6, CLASP1, NAT10, GRAMD4, THSD4, LMF1, UBR2, USH2A, TUB, FUCA2, STAC, SLC4A10, FER, CD1A, DEPDC1B, BBOX1, B3GAT1, RPL35A, ASB13, RSPH14, BRINP3, FA2H, YPEL2, FAM181B, QSER1, NR4A2, NELL2, C2CD5, RPS6KC1, ITPR2, ENPEP, LRRC4B, LRRC49, TMEM108, HK3, BICD2, CAAP1, GOLPH3, EXOC4, CYP26B1, ESCO2, BFSP2, TUBGCP3, LRRCC1, NACC2, BARD1, MDGA1, DHX38, DTWD2, RUNX3, ADAM23, CAMKMT, STK3, ATP9B, GRM7, CLDN10, OR12D2, DYSF, VIT, ALDH4A1, OLFM1, EML6, USP47, PDZD8, MAP9, PLOD2, DIP2C, KLHL1, PANX2, IQSEC1, GRIK1, GALNT13, BMP4, GBE1, FGF14, PLEKHO2, SDHAF3, ULK1, MAP2K6, SLC10A7, GSTCD, SIRPB1, TSC22D1, RGS3, PPARA, NF1, ARID4B, MCU, GARNL3, MUCL1, SLCO3A1, SLC4A3, COL6A2, RIPK2, DPYSL4, KCNH2, TRIO, DPYD, TTC38, RERGL, PBX4, GPR158, SCP2, CCDC93, GMDS, AMN1, MKLN1, GOLIM4, TECRL, PPP1R12A, GALNT12, TRRAP, CCN1, DLGAP1, MEI1, VIPR2, TMA16, IFT80, TAF2, CERT1, UNC5D, MSI2, PARN, TARP, TBC1D16, GALNT2, TTC23, NEGR1, SPSB4, SAP30BP, COPS8, SOX5, GPC5, PCDHB11, SLC7A5, PHACTR1, LSAMP, ANXA9, MLH1, CYB5R4, LHFPL6, CHSY3, ARFIP1, ITGAL, MINDY2, RORB, KIZ, RCL1, CEP162, HS3ST3A1, CLSTN2, EPB41L4A, FARS2, POFUT1, BRI3, EXOC3L4, BMP2K, APBA2, GTF2IRD2, CLVS2, SI, ZCCHC7, MAPKAP1, MRC2, BIRC3, ITGB5, CCSER1, SGTB, TTC21B, ITGB8, RPA3, TBC1D12, IDO1, SLC17A5, GABPB1, MTA3, OPA1, FLVCR2, NFKBIA, SLC71A2, ADCY1, PACSIN2, UST, AHCYL2, EEPD1, SORCS3, ISM1, ZNF266, IPO8, CYSRT1, MEGF10, CDCA7L, ATP2A3, ACAP2, STT3B, F2RL3, CAPN5, NRG3, SAMD4A, TEX2, TNIP2, TFAP2D, THAP4, L2HGDH, SYT10, CALM2, CHID1, TMEM65, ZNF644, CYFIP1, IL10RB, DENND4A, CBR1, FBLN1, UBE2I, CSF2RB, GALNT18, TDRD3, CFH, SPATA6, ARHGAP1, OVOL3, SORBS2, RGS18, PLXNA2, BEND3, FXR1, COL11A1, PLD5, ELAPOR2, LAMC1, SOBP, SIRPA, CCDC88C, LCORL, GUCY1A2, FOXL2, WDR70, RFLNA, CBLB, LIPK, ASPG, PRKCE, CALCRL, GPT2, AP1M1, PATJ, ATG4C, MNT, SELENON, PRKG1, F5, SLC9A9, PSEN2, CSPP1, CNTN5, ASH1L, ABI1, UBE2D2, RPN1, LPAR3, ARHGAP15, LPIN3, MRPL22, GATB, DMRT1, GUSB, PAM, FMNL3, NEURL1, KALRN, WASL, SNX29, KCNQ1, PLEKHG3, CUX2, CLIP1, SEC23IP, ARHGEF17, CA10, SH3GL2, ATL1, LOXL1, SLC6A2, SLC25A31, URI1, WDR37, HMGCLL1, TMPRSS2, CPNE8, SCN9A, ANKRD29, CREB3L1, NLK, ACTL9, CD2, RAB6B, BMS1, MCAM, TLL1, CERS6, WASF1, IL10RA, TBCD, UTP23, ZNF638, PRAME, GRM1, FUBP1, TBC1D4, GASK1B, TMOD2, SLC35F6, SLC12A3, EPHA2, HS6ST3, ADGRA1, TKT, FSTL5, PRIMPOL, ABO, CACNA2D1, MME, ATG5, GAD1, ADAMTSL2, ACTB, PMS1, CCNB2, CTNNA2, IARS2, IGSF3, PFKP, UNC13C, KIRREL3, TECPR2, MAML2, EPM2A, NOS1AP, ZNF609, EML4, ANO10, LAMP5, WRN, DPP10, DIAPH3, SBSPON, PISD
Column: 12864_2018_5403_MOESM2_ESM.xlsx-del-region-CDS

Genes (633): GALNT18, CLDN10, TPP1, MED15, ZMAT4, SQOR, ODF2L, ITGAL, NBAS, NLK, ARHGEF17, TMOD2, SFMBT2, BMS1, CYP2E1, DLX5, MAP2, CSF2RB, CPE, LRRCC1, ANXA10, ELP4, KDM5A, CYFIP1, ICA1, KMT2E, FMNL3, SUGCT, ATP6V1C2, SNX29, ARHGEF10L, TARP, NELL2, OLFM1, SLC9A9, RET, ARHGAP20, UBE3C, MBNL1, EMILIN2, LHPP, ULK1, PEPD, GULP1, SLC12A3, OVOL3, CPQ, POC1B, TRAM2, CCDC93, PROS1, HMCN1, SLC4A10, FBN2, ADAMTSL2, NMD3, LRRC4B, EPHA2, PRAME, BRF2, PLXNA2, PBX4, TBC1D12, TNFSF11, BRD7, MTA3, RORB, ATP9B, COL11A1, METTL15, NR4A2, CUEDC1, ATP2A3, ATG4C, ANKRD34B, CTNNA3, AP3B1, ARFIP1, CCNB2, DPYSL4, RPN1, DIAPH3, GUSB, RAP1B, SORBS2, ZIC2, APOH, KLHL1, PRIMPOL, NUP37, GTF2I, TSC22D1, BIRC3, SCN9A, PATJ, UTP23, QTMAN, RELN, BMP4, B3GAT1, EML4, MED30, THNSL2, SCNN1B, CLVS2, GAD1, OLFML2B, SI, QSER1, TRMT11, DNAJA2, NF1, UBE2I, TOPBP1, SGTB, POC5, APBA2, MED29, ATL1, SBSPON, STOML3, CEP162, FUCA2, ATG5, CFH, GATB, LNX1, TPK1, FER, C2CD5, CLSTN2, NEURL1, KCNQ1, GDPD1, HK3, HGFAC, MGA, OPA1, MNT, FAT1, SLC2A13, DENND1A, GBE1, CERS6, HFM1, CYP2C18, NDRG1, CTNNA2, ITGA4, ROR2, OSBPL3, RAB7B, MUCL1, DENND4A, SLC25A31, GRIA4, SGCD, GABPB1, TMA16, PDZD9, NAF1, MAD1L1, FUBP1, CAMSAP1, GRIK1, CRYL1, KCNB1, NDUFA10, L2HGDH, RBMS1, IKBKE, PMS1, GLYAT, RPS6KC1, PLAAT5, CAPN5, SLC71A2, CREB3L1, SAMD4A, IFT57, FFAR4, CSPP1, TFAP2D, SOBP, EHD4, MAPKAP1, AGXT, FANCA, IGLL1, PIK3C2G, SNX14, DNAJC13, TMX1, NEGR1, FA2H, ATP2C1, DENND2B, SAMSN1, CD2, IL10RA, CHORDC1, ASH1L, SEC23IP, PGM5, NRXN1, INSL5, VIT, EPM2A, VAMP2, EXOC3L4, PSTPIP1, ALDH4A1, ABO, BAIAP2L2, CACNA2D1, FBH1, SLC17A5, ZCCHC7, COLGALT2, CDK18, KLHL2, NR2F2, ACER3, PRIMA1, GOLIM4, P2RX7, MSI2, TBC1D4, OSBP2, IFT43, SET, PKDCC, PLG, MINDY2, DNMT3A, EPRS1, LMF1, RIPK2, OR12D2, ATP8B1, PLEKHG3, MAPK14, TTC21B, TMEM38B, MYOM2, NIBAN1, POLR1A, IQSEC1, ZNF385B, URB1, PACSIN2, ASCC3, PHGDH, TMT1A, PTPRK, FAHD2A, MNS1, IGF1R, RNF32, ZNF800, TDP1, DIS3L2, NECAB2, CDKN2B, LRRC7, TMEM260, SLC35F6, CD96, MLST8, WDPCP, SPINK5, COL27A1, RGS3, WASF1, SHB, C1RL, BBOX1, SAP30BP, IPO8, ADGRA1, SFRP1, BMP2K, P2RY14, ZNF814, NACC2, ARHGEF12, STXBP5L, IGSF3, CDH7, UBR2, THOC5, DRC11, LAMP5, ZNF266, HAVCR1, PRKCH, PSEN2, DYNC1LI1, HCN1, BDH2, THAP4, UTRN, FSTL5, STAC, TGM2, CLASP1, RUNX3, CNTN5, CLCN1, PPP1CB, SPECC1L, TMEM115, GARNL3, SUCLG1, USP47, ADARB2, EEPD1, AHDC1, RUNX1, CBR1, SCARB2, FXR1, KIFAP3, SLCO2B1, IL10RB, LIPK, TTC38, MKNK2, BICRAL, TEX2, SOD2, TMTC1, CES5A, PLOD2, B3GAT2, PEX14, ATCAY, GPC5, WDR64, SLC22A23, DGKB, IFT74, PCDHB11, F5, SULT1C4, TTC29, TMEM201, AIMP1, BEND3, BCAT1, BRI3, FARS2, ZDHHC21, GPT2, COL8A1, GALNT2, SCP2, GSTA3, CLIP1, BARD1, FLVCR2, SYT10, WDR59, CD200, SYBU, AP1M1, GPR146, SH3BP5, TOX, NAA60, MRPL22, RASGRP1, WASL, TALDO1, UPB1, SUPT3H, DMRT1, DDX10, CREBBP, ANKRD6, COX7B2, TECRL, SELENON, ACTB, GALNT13, GPR158, ST8SIA5, AK7, TRIML1, PLIN1, ZNF638, ZBTB49, TEX35, TMEM65, DAB2IP, OBSCN, DPP10, ME3, CRISP1, ELOVL4, NRP2, UCK2, DTWD2, CALCRL, OR4D9, NRROS, NKX2-1, DAGLA, GASK1B, IFT80, RNF214, EPHA3, PGR, CYB5R4, WDR37, PREP, PARN, KTN1, SLC10A7, SPOCK1, RASGEF1A, PKP1, DARS1, ITGA9, SEMA3A, CCDC88C, ACSL1, ANXA5, TAF2, SYT4, SIRPA, PLEKHO2, NFKBIA, DYSF, R3HDM2, CAMK2B, HMGCLL1, SLC66A2, FAM181B, TTC23, PDZD8, MACROD2, MAP9, DDHD1, TRPV2, SPESP1, OMA1, ITPK1, LRFN5, GRAMD4, TUBGCP3, ADCY1, SRBD1, GRM7, RGS4, TNNT1, UBE2D2, SYNE2, MSRB1, GAK, UST, ACBD5, FOXL2, GRIK2, HS6ST1, MEI1, APC, ESCO2, GLS, FUT9, GABRG1, LPIN3, TMEM68, KCTD5, EML6, CYSRT1, PKIB, RBL1, TBX4, GALNTL6, TBC1D16, MME, TBX2, HERC2, SPATA6, PROC, TAAR6, WRN, COL6A1, OLFM3, C6, ITGB8, RABEP1, FBLN1, DHX38, RPAP2, SLC6A2, TRIO, MRC2, NETO1, PPP1R12A, MCC, URI1, LRPAP1, MYLK, WNT11, F2RL3, HS3ST3A1, ASB13, WNT1, YPEL2, ABI1, NAT10, GJA5, SPTLC1, PITX2, NDUFB5, CALM2, MKKS, ACOX3, ZNF567, CHD1L, SEC24A, DPP6, ENPEP, AXIN2, ANKRD29, CPNE8, TMEM9, SIRPB1, PFKP, IFT81, CDCA7L, KIZ, CCDC91, COL17A1, HNRNPD, PSMC4, RDX, TECPR2, COL6A2, KLF13, RCL1, RAB6B, ARID4B, MMP3, HS1BP3, KCNH2, RABL2B, LBX1, CUX2, USP33, ACTL9, PDE5A, FUT8, SORL1, ASPG, PBX3, ADAM23, THBS2, GALNT12, IDO1, FRMD5, KIF21A, ATF7IP2, LOXL1, ATOH8, LCORL, DEPDC1B, LPAR3, TOM1, CCN1, PAM, TMPRSS2, FGFRL1, UBE2E3, BCAS4, WBP4, TRIM5, EDNRA, PISD, CNTN1, BFSP2, PANX2, ABR, CD1A, XPO4, TRRAP, ZFAND3, MCAM, TLL1, SLC7A5, ZFP64, MDGA1, GRM3, GTF2IRD2, UHMK1, FANCI, AANAT, RFLNA, VIPR2, TBCD, ABCA4, EXOC2, TSNARE1, HELB, RPA3, SH3GL2, CYP26B1, SLC4A3, USH2A, STT3B, SDCCAG8, MED12L, ZNF644, NPR3, HAT1, RPL35A, ITGB5, TKT, COPS8, ANAPC4, EXOC4, RERGL, TUB, ADK, FSHR, PLD5, MEGF10, CELSR2, TNR, NGEF, SMTNL2
Column: 12864_2018_5403_MOESM2_ESM.xlsx-del-region-EXON

Genes (327): SLC16A7, NFKBIA, DCT, ADK, TEX14, GPR161, ADCY6, IFI27, KIF15, LYZ, RELN, PKIG, TAAR6, ENOSF1, SCMH1, MAML2, SLC13A5, RAB3GAP2, UPK2, VCAM1, LRRC4B, CNNM1, SNX14, CLPB, IRF3, MMADHC, NRXN1, GHSR, HNF4A, TRMT11, TFAM, ZFP30, NPHP1, KIT, CYP3A4, GUCY1B1, LIMD1, EXO1, GTF2I, EEFSEC, ANXA10, CAND2, NF1, MTDH, TARP, SEMA3D, AFF4, H2BC21, SORCS3, GLRA1, PHF20L1, ETFB, LMF1, NPPC, MAD1L1, CCDC127, HS6ST3, CYP2U1, NEGR1, DIS3L2, GYPA, NAPG, PTPRG, MYL12B, CLSTN2, TMEM65, BRD7, RFX7, VSTM1, HLTF, CCDC85A, DNAJA2, USP37, UBR2, TNNT2, NUBPL, ATP13A3, F5, XRCC5, LCORL, EMP2, ADGRA1, ATF7IP, DLGAP1, SCP2, XPO7, IYD, TNKS, ERICH1, KIFAP3, MYLK, FHIT, PPARA, FMNL2, SCAF11, VSTM2A, MTMR3, SSBP2, CYP4A11, SLC15A4, RASA2, PARD6G, HAVCR1, MTMR9, ZCCHC7, KLRB1, ANXA4, ZC3H11A, NSF, RNF144B, COL27A1, ACER3, CLYBL, CTNNA2, PRDM9, MAP3K5, SLC25A21, SULT1C4, PALMD, BCKDHB, PRDM5, WLS, UBE2D2, PPFIA1, RABEP1, ASH1L, TANC2, RPL37A, ROCK2, SYN3, FBF1, ZFYVE16, METTL16, CTNNA3, TTC7A, SLC2A13, CD1B, RGS7, RHBDD1, TPCN2, TLE4, STPG1, AKR1C3, FBXL2, DGKD, KCNB2, RHOH, ATAD2B, NLGN1, TMEM144, TMEM59, BIRC3, WDR70, RAB39A, DPP6, GRM8, GLRB, ZNF638, RAB21, KIF21A, STXBP3, KMT2E, SERPINB2, SLCO3A1, MBP, MEI1, NRP2, C2CD5, PLA2R1, NRG1, METTL14, HABP4, GPAM, UBE2G1, SV2C, CNGA1, HMG20A, FSTL5, GTSE1, SLC40A1, ZNRF2, SMARCE1, THSD4, TDRD3, SLC4A7, SYT4, FAM120B, IGSF11, KCND2, MTA3, ZNF804B, RAB35, KCNH1, OLFM2, GBE1, BLNK, CD1D, NR3C2, SEMA4D, MGAT5, P4HA1, SIRPB1, RBM5, ECE1, CDC42BPA, SFRP1, CIBAR1, FZD3, LRRC49, H2BC15, ESR1, KLB, CNTN5, CA1, ZNF423, ART1, GTF2F2, SLC35F5, MSR1, CLVS1, PCDH7, WWP1, ARHGEF12, HFM1, SLC66A3, PRKG1, DNAH9, ZCRB1, NOD2, CFAP43, RGS17, GBP5, PNLIP, MTHFD1L, CCDC3, PLXNC1, DRC11, GTPBP10, PHF21A, AGMO, PBRM1, ZNF341, SENP6, TNPO1, PKNOX2, TBXAS1, STEAP3, PHACTR1, GSR, GRIA4, ACYP2, CFH, REEP5, ATXN7L1, AKR1D1, POPDC3, TENT2, OR12D2, SPATA22, MAP4K3, NLK, GNL2, LUZP2, RIPOR2, CADM1, STXBP5L, AP2A1, CFDP1, CLEC5A, APOH, DDHD1, TMEM125, MAP2K6, RCAN2, KCNQ1, ITPR1, EXOC4, TPGS2, GPD1L, HK3, TTC38, ATG5, KALRN, NDST4, EHD4, IFNB1, PTPRK, TXNDC8, PPP3CC, C1RL, UBR1, SLC26A7, NUDT3, SEC14L3, FGF1, VSNL1, USP45, AP2A2, FBXO16, AKAP7, GPR158, MCC, MEF2A, SORCS1, ANKS1B, TIMD4, CSMD3, PDE5A, MED25, UBE2D3, RSU1, SERPINA5, SI, OPA1, TSLIG3A, DIAPH3, TBC1D22A, CACNA1A, NCEH1, NALF1, TECRL, ME2, TNPO3, CLEC1A, CA10, NRG3, AKT1
Column: 12864_2018_5403_MOESM2_ESM.xlsx-dup-region-GENE

Genes (313): NR3C2, RELN, CCDC127, TMEM59, PRDM9, SERPINA5, MMADHC, DDHD1, FMNL2, MBP, REEP5, IRF3, ECE1, PPARA, C2CD5, CIBAR1, FBF1, SI, ADGRA1, ZNF638, UBE2D3, ZNF423, TMEM125, KCND2, NPPC, SLCO3A1, ZNF341, PKNOX2, MAP2K6, GPAM, AKAP7, MTMR3, CTNNA3, FHIT, RNF144B, TNPO1, GSR, PLA2R1, NRXN1, LRRC4B, SLC26A7, LIMD1, HS6ST3, THSD4, UBR2, HABP4, CLEC1A, TMEM144, UBE2G1, CFH, METTL14, NLGN1, FBXO16, CNTN5, STXBP5L, C1RL, SENP6, CAND2, SYN3, XRCC5, IFI27, TNNT2, ACYP2, PNLIP, SSBP2, MTA3, EXO1, ZNF804B, ART1, CYP2U1, ERICH1, TPGS2, NRP2, TPCN2, SEC14L3, MYL12B, ADK, MAP4K3, KCNQ1, KLRB1, TRMT11, NDST4, NEGR1, EXOC4, NCEH1, MTHFD1L, LMF1, SMARCE1, COL27A1, ASH1L, RBM5, FSTL5, ACER3, ME2, UBR1, TIMD4, XPO7, KIT, SIRPB1, ZFP30, GLRB, GBE1, EEFSEC, BLNK, VSTM2A, TTC38, RAB21, CNGA1, CACNA1A, BCKDHB, TANC2, KIF15, RGS7, ABO, PHACTR1, ZCRB1, ATP13A3, AKR1C3, MAP3K5, GPR158, CFDP1, SLC2A13, PLXNC1, CA1, KALRN, WDR70, NRG3, MSR1, NPHP1, DGKD, H2BC15, TXNDC8, TAAR6, GTF2I, PNMT, MAML2, DIS3L2, HFM1, LRRC49, RCAN2, OPA1, PHF21A, SNX14, FZD3, MGAT5, CD1D, HNF4A, WLS, GUCY1B1, KMT2E, ADCY6, DNAJA2, ZCCHC7, MCC, GRIA4, GTPBP10, ZFYVE16, PPFIA1, APOH, PDE5A, USP45, IFNB1, KCNH1, TNPO3, TBC1D22A, STPG1, LUZP2, VCAM1, GLRA1, ANKS1B, H2BC21, NUBPL, CSMD3, HLTF, KCNB2, PTPRG, CNNM1, RPL37A, ATG5, SLC16A7, AP2A2, TMEM65, PTPRK, DRC11, RAB39A, SV2C, EHD4, CYP3A4, CLPB, MTDH, TFAM, RAB35, BIRC3, METTL16, ENOSF1, SLC15A4, RFX7, MEI1, PHF20L1, CADM1, NF1, DLGAP1, CD1B, TDRD3, CA10, GRM8, ZC3H11A, SORCS3, SLC13A5, MAD1L1, SLC40A1, ATF7IP, STXBP3, TARP, FAM120B, FBXL2, PARD6G, SYT4, CCDC3, CYP4A11, TBXAS1, PBRM1, NUDT3, ATXN7L1, EMP2, AKR1D1, PRKG1, LYZ, BRD7, ROCK2, RABEP1, MEF2A, OLFM2, PPP3CC, ZNRF2, NFKBIA, GNL2, IGSF11, PCDH7, NSF, SULT1C4, AGMO, IYD, GYPA, TECRL, ANXA10, VSTM1, PRDM5, AFF4, P4HA1, NALF1, GBP5, DCT, SLC4A7, TSLIG3A, AKT1, SLC66A3, SLC35F5, SCP2, CLSTN2, SFRP1, RAB3GAP2, HK3, ESR1, OR12D2, ATAD2B, NOD2, KIF21A, MTMR9, GTSE1, CDC42BPA, SORCS1, GPD1L, ETFB, ITPR1, MED25, SERPINB2, AP2A1, CLEC5A, GHSR, NAPG, CLVS1, HAVCR1, TTC7A, KLB, PALMD, MYLK, LCORL, DIAPH3, SPATA22, POPDC3, DPP6, CTNNA2, SCMH1, TNKS, SLC25A21, TLE4, F5, CCDC85A, NRG1, TEX14, GTF2F2, RASA2, KIFAP3, RSU1, CLYBL, NLK, UBE2D2, DNAH9, ARHGEF12, CFAP43, USP37, TENT2
Column: 12864_2018_5403_MOESM2_ESM.xlsx-dup-region-CDS

Genes (233): TNPO3, ZFYVE16, AKR1C3, LRRC4B, NFKBIA, ACYP2, SERPINA5, ASH1L, ECE1, KIFAP3, LUZP2, ROCK2, MED25, GYPA, SLCO3A1, CD1D, KLB, MMADHC, USP45, NPHP1, SULT1C4, IYD, GUCY1B1, ADGRA1, C2CD5, GTF2F2, REEP5, STEAP3, SCAF11, MSR1, MYLK, CADM1, ATAD2B, TSLIG3A, TTC38, DIS3L2, UBE2D3, NSF, KIT, MEI1, EHD4, OPA1, CCDC3, CYP4A11, TTC7A, SI, FBXO16, WWP1, SLC35F5, CNGA1, UBE2D2, GTF2I, USP37, ATXN7L1, CLEC5A, SNX14, TNNT2, ZNRF2, PKNOX2, LYZ, CNNM1, TENT2, ATG5, CACNA1A, ART1, SEMA4D, VSTM1, SLC66A3, NAPG, TNPO1, PLA2R1, SIRPB1, VSTM2A, SORCS1, METTL14, PHF21A, METTL16, RPL37A, TAAR6, CYP2U1, APOH, RHOH, BRD7, RAB35, LRRC49, TPGS2, ZFP30, ZC3H11A, TPCN2, PBRM1, C1RL, HFM1, RAB3GAP2, SEC14L3, FBXL2, STPG1, HLTF, GPAM, STXBP5L, STXBP3, TANC2, OR12D2, SLC16A7, ATP13A3, TMEM65, SLC13A5, PPP3CC, CSMD3, H2BC15, NCEH1, TMEM144, SERPINB2, UBR1, XRCC5, TECRL, FBF1, CFH, TFAM, FMNL2, UBR2, AP2A2, RBM5, CD1B, PTPRK, LMF1, FAM120B, EEFSEC, MTMR3, DNAH9, RNF144B, TMEM125, AKT1, ADCY6, CLPB, MTA3, SENP6, PHF20L1, RASA2, CFAP43, P4HA1, SLC2A13, ZNF638, SMARCE1, SCMH1, GNL2, GPD1L, PRDM9, AKAP7, PIGG, TDRD3, MBP, VSNL1, ARHGEF12, MAD1L1, H2BC21, SYT4, PRKG1, AKR1D1, PARD6G, EMP2, ITPR1, SLC15A4, IGLL1, RFX7, SLC26A7, CA1, KCNQ1, PNLIP, PPFIA1, VCAM1, ZNF341, ZCCHC7, MTMR9, XPO7, ETFB, TLE4, BIRC3, AFF4, BLNK, IRF3, PCDH7, SPATA22, KIF15, IFI27, HAVCR1, DDHD1, F5, NLK, MEF2A, POPDC3, TARP, AP2A1, IFNB1, DGKD, ZCRB1, GSR, CIBAR1, GHSR, KMT2E, SSBP2, ATF7IP, SFRP1, NPPC, AGMO, ADK, TRMT11, SLC25A21, NOD2, SCP2, LCORL, TMEM59, PPARA, ACER3, EXO1, DRC11, UBE2G1, KLRB1, PDE5A, RABEP1, CCDC127, HABP4, DCT, FSTL5, ENOSF1, MGAT5, MTDH, CYP3A4, GBP5, DNAJA2, COL27A1, CAND2, ERICH1, NF1
Column: 12864_2018_5403_MOESM2_ESM.xlsx-dup-region-EXON

Paper: PMC6327516
